Paper: PMC3589390
Source: Rummagene, which extracts columns of genes from supplementary tables. Genes are given as human symbols even where the study used another organism, and not in the table's order.

Column: pone.0057543.s008.xls-Sheet1-Target_Gene_Symbol
Caption: In total 1,417 unique genes were predicted to be targeted by differentially expressed miRNAs (**Table S5**)  Genes predicted to be targeted by differentially expressed miRNAs. (XLS)  Click here for additional data file
Genes (1409): CXCR4 TSPAN13 UHRF1 BGLAP SRP19 SPATA2 PRR13 DGKE AKAP10 PLCB3 SLC10A1 SCAMP5 CHMP4C RSPO3 PIGU CERCAM DDX19A SH2D4A PKIA VPS37A KANSL2 SULF2 SLC4A7 COL19A1 NOS1 ZSCAN16 SCYL3 TAF9B B2M PTGER2 BTBD10 DOT1L ANKRD13C CTH SLC7A14 C3orf18 COTL1 DRG2 SLC6A15 USP36 ABTB3 GPR156 ENTREP2 SEMA4C BRWD3 TARS3 PRKACB MED4 CTNND1 EIF5A2 ANGPT2 MCMBP IMPA1 LRIG3 CCDC126 PHF8 CEP85L HABP4 PRMT2IP PROSER2 ADAMTS5 NCAPH PDCD5 BCAP29 SECISBP2 NSRP1 TMEM50B ALPK2 CNTNAP2 SELP SLC19A1 UBA6 SPATA31D1 ZNF583 SPRYD4 CMPK1 CHD7 BBS2 AKAP19 SIRT1 CPM MTURN LRIG2 SMCO3 ABT1 ZNF304 TRANK1 OTUD4 SPOPL PEX11B TBC1D1 CD244 PGAP6 PKDREJ PCOLCE PYGO2 RUFY3 SOCS5 PKNOX1 DAP SCML4 ARHGEF33 NRCAM FKTN IKBKE YPEL1 BLTP3A SYDE1 GAS7 UBN2 RAB8B CTTN NCS1 GOSR2 IREB2 SMARCC1 ARRB1 GINS3 LGR4 PHB1 AFF1 PPWD1 RFX6 NME4 MYOZ2 BMPR1B NIN F2R LSM2 UGGT1 ENDOU UTP23 ADAMTS9 IP6K3 XPNPEP2 FGD6 MTSS1 PORCN BAG5 FRZB TP63 CHCHD3 SRCIN1 PIGH ATP2B1 FXN ZNF280D MIER1 USP47 RHCG PGRMC1 NMT2 BTN1A1 MIER2 SOD3 FASN KREMEN1 C10orf90 IFNAR1 APOBEC3H CYLD SF3A3 SASS6 CCDC117 CENPO PITPNM2 SLC2A4 HSPG2 TMEM41A KISS1R NYNRIN LY6G6C CCDC170 ARL6IP6 ZKSCAN8 NXPE4 EPB41L3 NUSAP1 USP24 NR3C2 LHX1 SC5D RASGRP1 KCTD17 ATP6AP1 CUL4B MMD TP53 RIOK3 NPPB PANK3 SLC8B1 SLC4A4 HGSNAT TOB2 CEMIP2 ZNF512B IL1A SYAP1 TKFC C6orf89 CNIH1 AKAP6 NAT9 SLC35A5 HIF3A OSBPL1A GUCY2C ATP1B4 SYDE2 LEPR XKRX ZC3HAV1 MDFIC ANXA6 RRM2 ENTPD3 IKZF2 FAM117B RNF44 SCN11A NTAQ1 NSDHL SESN1 HECTD2 PLCD1 SH3BGRL3 TSPAN15 DCAF15 KLHDC8B AGO4 ECHS1 DNAJC6 RUNX1T1 ARG2 GABRP CDS2 GRID2IP RAB11FIP4 SMIM13 PFKP TOR1A SLC19A3 RSAD2 ME1 FCSK RIC1 EFHD2 SLC1A4 LPGAT1 DUSP19 WWC3 EIF4G2 EML5 CHST13 PRSS12 TMEM245 DBT LUM SERPINA1 MTPAP RIPK4 PCDH7 DNAAF9 ACADM WIPF3 SEMA4D CDYL SAMD10 BPNT1 RNF11 GABPB1 COL4A6 ITM2C FBRSL1 SLC43A2 ZCCHC3 KCTD18 JOSD1 PHACTR2 ITGA10 AHCTF1 P2RY2 SPTBN1 MAP2K1 TSC1 LSM11 C2orf68 ZNF346 CMTM7 HOOK1 PLEKHA8 POLR1H CDCA8 ZNF568 WNK3 ASB15 RNF216 BMP7 MED14 ZNF200 SLC12A9 FAM3C USP6NL GOPC NHS ZNF184 SLC6A20 FAM151B CD8A DOP1A EEIG1 SPICE1 MED26 GRIK3 CRTAP PGM3 KNOP1 ELL2 PLAA OGDHL PLEK2 SMU1 SP3 NME6 NYAP1 CYP4V2 RASGRP4 ZC3HC1 NT5C3A ABRAXAS1 PTPRK CDC14A IGF2BP3 RBMS2 TGIF1 LARP4B CRPPA CPED1 LPAR3 ULK2 HMMR MED12L MKNK1 ELK4 CCDC137 BTG1 KMT2E CASP2 MX1 KLHL2 E2F2 ARHGEF17 UBQLNL ZNF750 SLC31A1 DIAPH3 GJA5 COL1A2 IQCB1 ASPH IL6R SMIM3 ARL6IP1 TMOD2 SDAD1 NGLY1 MS4A8 UBE2W TFEC MASP2 TGFBR3 MYO1F USH2A RAE1 LAMC1 ING4 CCL2 PSMA5 VPS53 KLHL31 PAPSS2 BNIP3 MEGF6 ALDH18A1 CCR7 AIFM1 GATA3 MAGEB16 MEX3A TPR UBR3 PLSCR4 PLXND1 DCX PLN ARHGAP12 DIABLO EPHX2 OXSR1 LTN1 SLC60A1 ZNF407 COL4A5 TRPM6 TEX15 NOVA1 NSD1 ZBTB47 VPS45 CTHRC1 CAMKK2 HRH2 SETDB1 L1CAM FZD10 NR4A3 PCDHB7 SLC16A10 SLITRK4 MARS2 ENAH IKZF1 TCIM TSKU NECTIN4 DTX1 DSC1 CTNS PDE10A SPRY4 PGAP2 TENT4B TMEM86A TRIB1 CSE1L ZNF516 ANGPTL2 SCP2D1 KIAA1143 DPF2 PDHX SLC46A2 HNRNPU EML6 DNAH8 NKAPL ADAM12 CCT8L2 PIK3R5 MXD1 SZRD1 MOB3A DAGLA WNK4 RAP2A ACTC1 GIT1 VGLL4 PRKAG1 RRH RPN2 STYX KANK2 ATP2A2 TMEM143 EPHB2 ACBD5 TMEM39B PROS1 P2RY10 PLEKHG7 NELL2 ELOVL4 SPSB4 CARMIL1 TM6SF2 MAPKBP1 MCAT TECPR2 KIAA0930 PTPRT EAF1 SLC28A1 LAPTM5 SLC15A1 MET TMTC4 TMED3 FN1 APBB1IP LIMD2 PLEKHH1 NLE1 TGFBR1 RAB3GAP1 MPRIP PLIN3 VSIG4 LMX1B C18orf63 PPM1L SEC16A LBH LIN52 KLK7 CNOT11 E2F6 NINJ2 PLCD4 CLCN5 MYADML2 SMPD4 ARHGAP30 CEP20 PIP4K2A CPEB1 TEFM DDN DLC1 TLCD3B ITPKC ADAMTS3 COIL FMR1 SYT11 SLC6A14 SMAD9 EDEM3 PPP1R13B BCORL1 APBB3 MDM4 LRPAP1 RASSF5 PANX2 IFIT5 QKI IL10 ADCY2 ARMC10 TUBA1A CRYBA4 IARS2 INKA2 PHAX KLHL28 TMEM168 EXOC5 RAB30 EOGT FRAT2 COL6A2 OVOL1 EPHA3 FEZ2 ZNF879 ERBB3 ASB9 NFS1 IGDCC4 FHIP2B PCYT2 TMX1 SHE AGFG1 PIK3CD CHAC2 COL6A3 ZCCHC24 SLC22A23 FRMD4B SEMA4F CCDC190 PTAR1 FMO1 EYA2 ISLR2 POLA2 MTMR7 PTPN3 L2HGDH RGS18 KCNV1 ACVR1B TTF2 SYT7 ABL2 NDRG4 FAM167A SHMT2 TLCD5 SLC4A11 SIKE1 DCTN4 LSG1 SHC1 PLEKHG4 SHPK PSMD5 RNF144B NUFIP1 PHLDA1 RALGPS2 YTHDF1 CLDN12 CHST1 GIT2 MORF4L2 WDR3 NLRC5 CLIP1 COL11A1 FAM193B CD300LG OPCML PGPEP1 ERI2 RTCA ENTPD6 NAA11 MAP3K15 EEF1AKMT3 FOXO3 ZBTB39 ZNF451 PLXNA4 PDE8A SLC6A1 NME1 RPS6KA3 ELOVL5 MBNL2 ITCH PHC1 DYDC2 CUX1 FOXA3 ACVR1C PARP8 CSRP2 EFEMP1 GAREM1 MIS18A USP44 RGMB WBP4 REEP5 SCTR MOG PHF2 NOL4L ZSWIM5 PRKAA2 TRAF1 CDKN2B MDFI TEK INTS6L KLF10 LYN MGAT2 TLL1 KIAA1549 SGPL1 WDR7 HTR4 SLC25A45 ATP13A3 SOX30 HS3ST1 ABCG5 CCNF LANCL1 BCL2L2 PAN2 TMEM222 SLC7A6 SMC6 USP21 TMCO6 TRIM9 BATF3 MAPKAPK3 SP8 GGH NEXMIF WDR82 PLAGL1 TNFRSF1B CRY2 REEP1 RFC5 MYL1 RAD51B SLITRK2 CLTC ZSCAN12 SMO CREB3L3 GPR20 ABCB9 ROR2 IRS2 SAT1 ADRB1 DUSP7 ABCG1 MAPK10 METTL21A ATXN10 PPP1R15B GPR62 COL22A1 ADAMTS17 TRMT1L DUSP9 MFSD8 NDST1 SLCO1C1 MSX2 PIK3R2 AGO3 CFAP410 ANKRD13B COL15A1 USP25 DNAJC10 COL4A2 IFI30 ASPA POU2F1 ZNF277 MTO1 DNAJC30 RAB40C MATCAP1 SESTD1 TTC14 TGM5 RECK GLRB MIEF1 MPZL3 BCL10 CEP120 ACVR2B ADRB3 HEY1 CCSAP NR0B1 IQCC AFF2 DCTN1 SFTPC CCDC138 HSP90AB1 DPY19L3 CCDC141 STK36 TUBD1 ZBTB14 ERO1A CSF1R DLGAP4 EIF4E3 SCARA5 UTP15 RAD21 IFFO1 KATNBL1 CCT3 WSB2 GPATCH3 ELMOD3 VMAC COL1A1 ACADL CCL8 TSLIG3A GSE1 NKD1 PRDM1 ANK3 SPRY3 KLF11 CRB2 DHX33 RBPJL GLYATL2 ACBD4 LUC7L2 WDR91 CNNM4 PTPRU WDR47 DAPP1 MATCAP2 DUSP4 CACNA1G BACE2 TMEM183A SPART WASF2 NAA50 TMEM215 LMAN1L FUBP1 PTGER4 ERC1 RGS6 LRP11 SRPX GJB2 MS4A13 SEL1L3 SEC22A DDX55 DNAH17 ERLIN2 PLEKHG6 WRN ERCC6L2 SP1 EVI5 HDAC11 TNRC6B EDA BIN3 YOD1 IGLON5 SUPT20H HMGA2 CRAT TCAIM VIPR1 TMC7 CEACAM19 NFXL1 SHOC2 MGA ATOSB PPP6C DENND4A SMIM8 STS GTPBP4 ELN EFCC1 PREP DNAJC9 SHROOM4 PJA2 INTS15 MRS2 NME7 GPR176 ZNF48 DTX2 CDK1 ZRANB2 TUBAL3 NOL6 RAB2A NMNAT2 SCGN PLA2G15 WIF1 STAB2 PIGR APOA4 CD8B IL1RN JAGN1 MFAP3 VASH2 CRCT1 UBR1 SH3D19 CYP17A1 TCOF1 PRPF4 CACNA1I NUDCD1 GKN1 RAD51C TM6SF1 ALDH1A3 SMOC1 HDAC7 GCLM TEAD3 RXFP1 C3AR1 ABCB6 IFI6 SLC36A3 MYOCD CCDC71 LCORL HMGA1 CXCL8 CD52 DCP1B AIF1L CACNA1E ZMYND8 ZC3H11A MOCS3 PSME4 CALCR SLC66A3 SACK1D INO80D NDST2 NTS VGLL3 R3HDM2 FAM124B SLC24A4 ABAT ELK3 NRIP1 PSMB2 HOXD1 ANXA4 P3H2 COA1 HIC2 ELF4 CEP164 HPS3 ADCY9 LARGE1 ARID1B SEC23A ARHGEF26 FBXO32 CAMK2D APBA2 ZNF385A GTF2F2 MPPED2 OXCT1 BBOX1 TPP1 NDST3 GOLIM4 XKR8 PCLO BMAL1 OSMR IGFLR1 PPP1R8 GDAP2 SLC5A6 CIPC APPBP2 VTCN1 LRG1 CCDC112 AADAT HOXA13 SNAPC1 SNX16 PAFAH1B2 PTPN21 NUDT3 SMARCAD1 HTR2A METTL25B DRAXIN ERGIC1 ARFGEF2 ALAS1 IL18R1 C16orf54 MGAM MAP4K3 GYS1 FBN1 POLK TGDS TTLL4 FOXP2 ADAMTS15 MED21 PENK TRAF3 PMM2 GNPTAB ZUP1 TMEM131 SMS NAV1 MCF2 MRTFB CTC1 CEP135 ZMAT5 PARD6B ARLN RHOQ GIPC1 DPYSL5 VIPAS39 RBM23 ZFYVE26 HECTD3 MASTL CPLX2 ARID4A TM4SF4 RRM2B PTHLH THRSP HMG20A TMBIM1 DTL CEP41 STK11IP RNFT1 CDSN NCAM1 TIMM21 TIMM17B AZI2 RRP1B CASR GPCPD1 HEATR5B F11R KIFBP FRY ARHGAP20 TAF7 RASA3 PNN RAPGEF4 HCFC2 TSLIG2 TMEM255A SLC39A1 CD302 COL4A1 LIPA IPO7 FARP1 ALS2 MCM9 HLTF TMEM187 AIMP2 FBXW2 LAX1 NETO1 POFUT1 SLF2 DMRT1 FBLN5 HOMEZ DSCC1 PRKAA1 TMEM120B MTCH2 SLC14A1 HNRNPK MLX BCAT1 CDC34 NUP85 F5 KCTD3 NOL10 MYO1A SARAF MLLT3 PIGA NID2 DMRT3 SNX30 BEAN1 CHURC1 SLC5A9 C11orf58 TRIM67 CARMIL3 PARP9 ORC2 B3GALT2 RALB ARK2C C2 ATXN7L3B WNK1 PNPO BOD1L1 NFAT5 CASC3 MEDAG SCUBE3 ZFAND1 TLX1 SAC3D1 SLC25A27 LIG4 RAB3GAP2 MICAL2 ETFDH OTC ERAP1 NEK3 TDRD5 ETNK2 CACFD1 FBXL12 SH3PXD2A TPM3 SBF2 ACTRT3 EDRF1 TRIM71 SFMBT1 ADGRG1 DDX20 SPARC NUBP1 SLC39A8 ZDHHC21 ZBTB8B CCDC92 ARID3B ZMIZ1 BRWD1 COMMD2 ARRDC4 FOXK1 CASP3 CLCN4 DNAJB2 SCN5A BPIFC KANSL1L PAK5 RHOU KIF1C CIB1 TLN2 AMOTL1 KIAA0513 CYB5R1 MAP3K1 TMEM128 SRGAP3 TNFSF9 PLAT STK40 GJC1 OTULIN RAB5IF PTPN13 MINPP1 AGBL4 ACSS3 COQ10B RAD18 GPAM RGS16 LOX MED22 DICER1 TNFSF13 LRRN2 EEF1E1 BSN NAB1 CNOT6L FRAS1 TOM1L2 EPM2A STARD13 CNTRL AGO1 CLASP2 PARG ARHGEF15 SAP30L NEMP1 ATP2B4 PPIC TRIB2 SCEL COL5A2 WDFY3 NGFR FLT1 MTDH SLC35C1 RIMKLB GPR155 CAPN7 IL17A ZPLD1 PMP2 PPP1R18 INHBE EDEM1 SHROOM1 RICTOR FAM114A1 TCAP MEIS3 HTRA1 C9orf78 CPLX3 PALLD GMFB PPIP5K1 FBLN1 PLXNC1 C5 SENP7 SYNDIG1L FOXI1 MAP3K7CL TRIM55 INSR C8orf82 ICE2 DENND5B FCHO2 MISP FBXO30 ATG16L1 SBNO1 DMP1 TMEM41B SDK1 OSGEPL1 NUFIP2 BTK CCND1 CBX5 ATP8B4 PPP1R16B ACER3 SSTR3 SACK1A ANKRD46 SYNPO2 AMD1 DNMBP PIP4P2 FGF11 CRISPLD1 SNX18 XIRP1 ASB5 CCNT2 CEP350 RPAP2 DPY19L2 HMGXB4 NT5DC3 GLIPR2 GRPEL1 DCUN1D2 TARBP2 GYS2 CBL TRNAU1AP SLC5A1 NUMBL ARID5A MON2 RPS6KA5 BRD3 FREM1 SELENBP1 FSTL4 RP2 GDPD1 LYSMD1 MBD5 ADAMTS14 TGM2 BCL7B TMCC2 CCN5 DTNA SMCR8 SLC25A24 FGD1 PPARGC1B UBLCP1 ARL4D CAVIN4 TRIM28 IL38 CPT1A IGF1 TNFAIP3 PRDM8 PGAP1 HYLS1 FGL2 PDC ETV6 MAPK14 FASLG VAV3 ARHGEF2 POLDIP3 DKK3 ZNF436 AGPAT5 AURKA ITGAV NIPA2 ISG20L2 ZNF362 SOCS4 NAV3 PRDM10 BOLL XYLT1 CAVIN1 NOTCH2 CNGA2 LRIG1 WIPF1 MAP7D3 GTF3C6 NEO1 GATM STAC NCAN EGLN2 RBM19 JKAMP ACSS1 ETFRF1 NGF MC2R PLEKHF2 LIN28B HAUS2 FRRS1L TRPV6 TDRD7 TMEM140 SEMA4G PPM1F DNAJA2 NSUN3 PRCC SOX5 CSRNP3 IRF1 TMEM8B SRCAP MACF1 TRIM29 BBS4 VEGFB MOCS2 IYD LRFN5 PDCL NEB TIMM29 NICN1 OSBPL3 TMEM220 DHX36 RAMAC MMP7 CGN PLAGL2 RNF7 CCND2 IFNGR1 KCTD5 PRR14 SRSF11 CLCA4 CLCN2 BUB1 CX3CR1 HAND1 RHOF ANKRA2 ADGRG3 CDCA7L WDR33 SLC39A12 RAPH1 HAUS5 MAP3K13 PSAP LRP6 NEIL3 WDR11 CANT1 PSORS1C2 CASK CLIP4 PARM1 NRAS

Column: pone.0057543.s008.xls-Sheet1-Ensembl_ID_of_human_ortholog
Genes (1402): RAB3GAP1 TPM3 CPT1A RRM2 OXCT1 NICN1 RPS6KA3 KIAA1143 CEP120 ADGRG3 PARP9 TMEM215 POLA2 ZNF48 ARRB1 SYNPO2 SAMD10 RHOQ NMT2 FOXA3 PNN WASF2 CCDC138 MMD LSM2 OSBPL3 COL6A3 TOR1A MAPKAPK3 AKAP19 PDCL SCAMP5 SOX5 ACVR1B TGDS DOP1A ADRB1 DNAJB2 SNX16 RNF44 F11R WBP4 CAPN7 C16orf54 POLDIP3 EFCC1 TGFBR1 BOLL GPCPD1 SLC24A4 IGDCC4 SRP19 NID2 CEP135 PTHLH PPP1R15B CCT3 TIMM17B PJA2 CD8A ERCC6L2 INSR PPIP5K1 NR3C2 KLF11 CEP20 ZNF200 RNF216 TTLL4 ASB15 NEB LRIG2 PPM1F AGO3 ZC3HAV1 LUM WIF1 LMAN1L COL4A2 ECHS1 HECTD3 R3HDM2 VGLL4 RGS18 PIK3CD ARHGEF26 ZNF407 PLEKHA8 RRH CCT8L2 BBOX1 PPP1R13B MGAT2 ABTB3 FRAS1 RHCG NUSAP1 MIEF1 SESN1 TNFSF9 MS4A8 DAGLA MINPP1 COA1 FBXO30 ELOVL4 CTC1 DCP1B ACTRT3 SMCO3 TLX1 RAD51C CANT1 CSRP2 NLRC5 STARD13 GPR176 MTDH TDRD5 IQCB1 COL15A1 KIAA1549 EIF4G2 KLHDC8B RAE1 FAM117B HSPG2 BBS4 MED12L MED21 TRMT1L ACTC1 PARP8 IL1RN USP6NL CDS2 SPART RNF11 PAN2 MAPKBP1 CCNF CYB5R1 PDE10A RAB40C PTPN3 ZNF512B NME6 NOVA1 FMR1 SHROOM4 IGF1 CHURC1 SMPD4 ETFRF1 SLITRK4 ADAMTS9 CD244 ADCY2 NETO1 PHACTR2 GGH SMIM8 EPB41L3 DMP1 ARID4A TM4SF4 NCAPH CCDC141 MOG SLC19A3 BATF3 CPED1 ZNF304 VIPR1 DDX19A NIN NOL10 IFIT5 LYSMD1 ZBTB39 ABCG5 PLAGL1 ZMAT5 TRIB2 MBNL2 E2F2 PHF8 VAV3 ADAMTS5 GLIPR2 GJB2 PRDM10 MFAP3 NOL6 PAFAH1B2 CRAT PLAA SLC25A27 USH2A RUNX1T1 MRTFB ARLN SLC25A24 PIP4K2A CMTM7 PRMT2IP RAPGEF4 PRCC NT5DC3 ABCG1 VTCN1 PAPSS2 PIGA DHX36 MISP PGAP1 HSP90AB1 KIFBP MAP3K1 FBXO32 LRFN5 SMU1 MAPK10 PRR13 C8orf82 MLX EPHA3 POU2F1 EEF1AKMT3 KANSL2 MIS18A SLC14A1 NEO1 L2HGDH GOSR2 CRCT1 NCS1 NFS1 DUSP9 MPZL3 ERLIN2 PIGR SACK1A INO80D KMT2D F5 KLHL2 PCOLCE LIN28B KCTD17 MYADML2 PROS1 ARRDC4 NFAT5 MDFI NSD1 BPIFC TIMM21 SPATA31D1 MTURN TLN2 DLC1 PSMD5 MGAM MKNK1 EEIG1 IGFLR1 SLC16A10 IL10 RAB30 AIMP2 SIRT1 CACFD1 HRH2 MCF2 OTC STAB2 LRG1 BACE2 XKR8 NAA11 ZNF583 DRG2 SEMA4F GSE1 EFHD2 TMEM120B LIPA PGPEP1 ROR2 VSIG4 PSMB2 P3H2 MOCS3 DCTN4 UBQLNL PLXNC1 CDC34 TCAIM MPPED2 STK11IP IL1A KREMEN1 AGPAT5 TM6SF2 NRAS XYLT1 SPRY4 TGFBR3 SLC39A12 HLTF SCGN SDK1 NINJ2 SLC5A9 PENK MRS2 TKFC EVI5 ZNF277 CTHRC1 TMOD2 SHROOM1 FOXP2 COL4A1 RFX6 CEACAM19 HYLS1 EXOC5 WDR3 SRGAP3 SBF2 CASP3 LIG4 CHAC2 ACVR1C BTBD10 PCYT2 SLC36A3 MASP2 PKDREJ HOXD1 PLIN3 TMEM86A GPAM MAP3K15 SLC6A15 LYN IKZF2 ADAMTS3 APBB1IP PHAX RNF7 TCIM GLYATL2 SP8 FUBP1 TP53 YOD1 SYDE2 ZRANB2 TRIM71 ATP8B4 FLT1 GINS3 DNAJA2 ME1 MCAT CNGA2 TTC14 PSAP HTR4 SASS6 NUFIP2 TMEM41B GPR155 USP47 RHOU TMEM41A RAP2A PLEKHG6 MON2 BAG5 OTULIN COL11A1 SENP7 DENND4A NAV1 IL18R1 PMM2 KANK2 ICE2 SLC6A1 NEIL3 ATXN10 USP25 IFI6 ITGA10 MYO1F P2RY2 AGO1 MED22 FRZB ELL2 LRIG3 FAM227A RIOK3 EFEMP1 MXD1 SHOC2 TMEM245 SAT1 ARMC10 CACNA1I CD52 GPATCH3 SARAF USP44 HDAC11 MED26 ARFGEF2 DUSP7 MTO1 LCORL SLC8B1 OGDHL CLCA4 TMCO6 ARHGEF15 LEPR MTPAP HAND1 ALDH1A3 ATP13A3 FBRSL1 CRY2 NSDHL TEK PSMA5 DLGAP4 DNAH17 TRIB1 MYO1A ADAM12 CLCN5 RBM19 EDA COL22A1 FKTN SHC1 GIPC1 UBR1 PKNOX1 NIPA2 ARL4D ING4 LSM11 GRPEL1 MPRIP GJC1 NDRG4 LRP6 TMEM140 CPEB1 ARID5A RGS6 ARHGAP20 IFFO1 KATNBL1 RIPK4 KCNV1 NME1 LPAR3 PDE8A IFNGR1 UBN2 PRKAA1 AIF1L BCL10 TIMM29 ATP2A2 C6orf89 APOA4 TNRC6B CASP2 NOTCH2 CSRNP3 TRPV6 WDR82 PFKP ANGPT2 CCDC117 RASGRP1 BCL2L2 ZNF879 DRAXIN SHPK ZNF280D MATCAP2 MIER2 WDR47 TMC7 TMEM8B ANGPTL2 ENTPD3 CRPPA ZNF362 NGLY1 CLASP2 C10orf90 NUMBL SLC22A23 DNAJC9 TUBD1 ENTREP2 HMMR ELK4 EPM2A PPP1R8 HMGXB4 ACADM CLCN2 MAP7D3 IKZF1 PTGER4 WDR33 SMC6 PITPNM2 GIT2 FXN STS PPP6C RGMB SGPL1 EIF4E3 PHC1 LIN52 DIABLO NGF FAM167A SLC15A1 EEF1E1 SELENBP1 PRSS12 MAIP1 GABRP FAM151B MTSS1 SCML4 IFNAR1 SYT7 SLF2 YTHDF1 LUC7L2 SMOC1 CHMP4C TRIM28 ITCH CMPK1 HTR2A PLCD1 SLC19A1 PPP1R18 GAREM1 TRIM67 C2orf68 THRSP CNTNAP2 KIAA0513 PARM1 TCOF1 GYS1 FOXO3 SECISBP2 SCUBE3 SCTR GIT1 TECPR2 SLC12A9 DNMBP SLC5A1 ORC2 SDAD1 MARS2 TRIM55 ASB5 HAUS2 NPPB ANKRD13C CEP350 PRKACB PCDH7 SNX30 CCDC71 CDK1 CYLD LAPTM5 EML6 PGAP6 COL6A2 CCDC190 PGAP2 RNFT1 EDRF1 MTCH2 GTF2F2 CDYL MORF4L2 MC2R TSLIG2 ATXN7L3B CCND2 SH2D4A CFAP410 SC5D EPHB2 C11orf58 BGLAP SOCS4 CYP4V2 SEMA4G TTF2 CXCL8 OSMR MCM9 PLAT VPS37A ZBTB14 MAPK14 HECTD2 TNFRSF1B TNFAIP3 RAPH1 CTH AGO4 SFTPC NAT9 NUDCD1 LIMD2 SAC3D1 SMIM3 SP1 SPSB4 IL38 CASC3 SF3A3 ADAMTS15 FMO1 SYAP1 SLC4A11 CCDC92 MLLT3 APOBEC3H WDR7 NECTIN4 FOXK1 HABP4 ELK3 ADGRG1 RALB CBX5 SPICE1 PIGU GPR156 CASR GNPTAB TLCD5 MX1 SLC28A1 ADRB3 NDST3 FOXI1 HEY1 RPS6KA5 CIPC MACF1 ZMYND8 ARHGEF2 STK36 SCN5A TOB2 HCFC2 ITPKC HNRNPU RAB11FIP4 TSPAN13 DSCC1 CTNS RIMKLB PMP2 COL1A1 DCUN1D2 GRIK3 PLN TPP1 LTN1 RGS16 PLEKHG4 ZNF568 KANSL1L MIER1 SEMA4D HS3ST1 CASK TEAD3 RNF144B LRPAP1 ARID1B MYOCD MMP7 SHMT2 CNOT11 INHBE AZI2 MGA CHD7 NFXL1 REEP1 TRANK1 LRIG1 METTL25B IQCC SH3PXD2A P2RY10 NTAQ1 TENT4B CTNND1 OXSR1 HMGA1 GPR62 MATCAP1 FEZ2 MAGEB16 CPM BMP7 NUBP1 CLTC ABT1 ACADL HTRA1 TPR COTL1 MDM4 PIGH TMEM255A FARP1 CLCN4 ANXA6 PLA2G15 MYL1 HAUS5 ZDHHC21 DSC1 PLXND1 SNAPC1 WWC3 CAMKK2 SEL1L3 RBM23 DYDC2 FAM193B BCL7B SLC31A1 SOX30 LOX MBD5 BTN1A1 RP2 CEP85L RAMAC SULF2 MOB3A PROSER2 FGL2 NSUN3 POLR1H NEXMIF WRN RAB8B FAM3C CDC14A SCP2D1 PLEKHG7 NUFIP1 UGGT1 MEGF6 PARG SLCO1C1 LARP4B LRP11 IGLON5 ISG20L2 PRDM1 TBC1D1 VGLL3 TMEM131 CNNM4 MED4 PKIA DNAH8 ABCB6 SRSF11 TARBP2 ALDH18A1 CCDC126 SPRYD4 DIAPH3 CEMIP2 NRCAM PMF1 HIF3A BPNT1 USP24 ZNF451 FBXL12 FAM124B C2 CREB3L3 SLC43A2 PANX2 AMD1 SPOPL INTS6L NR4A3 EAF1 ERI2 ZC3HC1 TAF9B GAS7 NTS KLHL28 MASTL AKAP6 PNPO LARGE1 NAB1 B3GALT2 ETV6 CHST1 MYOZ2 SPRY3 XPNPEP2 JOSD1 CX3CR1 ITM2C MEDAG ANK3 CACNA1G DTL KMT2E CPLX3 BSN PPARGC1B CACNA1E POFUT1 ATP1B4 ELOVL5 VIPAS39 ARHGEF17 WSB2 TTL SLC39A1 TRPM6 DDX55 BLTP3A SP3 ATG16L1 DNAAF9 ENAH SLC35A5 ARID3B SEC23A NEK3 SYNDIG1L ARG2 CENPO COL19A1 ZNF385A DOT1L PTPRU ZC3H11A FREM1 PPM1L CALCR IGF2BP3 SLITRK2 CCR7 ERBB3 PLEK2 CCNT2 SEC16A AHCTF1 KCTD3 PLEKHH1 UTP23 GLRB SH3BGRL3 PSME4 DHX33 FAM114A1 AGFG1 GPR20 TRAF3 ZNF436 ETNK2 FBXW2 USP36 MEX3A RBMS2 AGBL4 UBE2W SLC39A8 SOCS5 SETDB1 MED14 PTPN21 CEP41 KCTD5 PHLDA1 IRF1 COIL SMAD9 AKAP10 FCHO2 PTPRT COL5A2 BBS2 RASA3 ABL2 DMRT1 VPS45 SLC10A1 DGKE HIC2 SMARCC1 CERCAM GOPC GDAP2 ACVR2B NRIP1 MCMBP TDRD7 NOL4L RPN2 CAVIN1 TEFM ZNF516 PIK3R5 UBLCP1 TMEM220 ELN ACER3 TRNAU1AP CIB1 ARL6IP1 SACK1D CDKN2B SYDE1 ANXA4 CHST13 ENTPD6 RBPJL PDCD5 ACSS3 FSTL4 TMED3 FGD6 ZKSCAN8 DCX MAP3K13 MICAL2 NHS CCND1 CDCA7L ZNF750 PTAR1 GATM SMO FBLN1 UTP15 ERAP1 DKK3 LMX1B RPAP2 BTG1 ITGAV KNOP1 LANCL1 INKA2 CD302 CBL XKRX FRY VEGFB HMG20A WDR91 NT5C3A SELP EDEM1 DPF2 PRPF4 ZSWIM5 ZCCHC24 RAB2A MS4A13 DTNA TMEM222 SLC1A4 KIAA0930 WNK1 LGR4 SLC35C1 STAC ATP2B1 MAP2K1 GOLIM4 CEP164 PDHX SERPINA1 SYT11 SLC7A6 ASB9 QKI ZNF184 TMEM128 PGM3 OPCML NOS1 GYS2 SHE B2M SLC2A4 PTPRK INTS15 ZUP1 CAVIN4 ARHGAP12 BCAT1 TEX15 DMRT3 RALGPS2 RAB3GAP2 SLC4A7 LPGAT1 NYNRIN NCAM1 WIPF1 RSAD2 PRR14 OTUD4 IL6R RAD18 NKD1 SRPX COQ10B FBN1 SCARA5 FASN SLC66A3 GDPD1 SCYL3 NKAPL B4GAT1 ISLR2 NR0B1 KISS1R KLHL31 MOCS2 BIN3 PLAGL2 NXPE4 MAP4K3 TP63 AFF2 PPWD1 RECK NDST2 CUL4B GRID2IP ZPLD1 CCL2 PLCD4 PHB1 ALPK2 JKAMP PAK5 DCTN1 FRMD4B ZFAND1 ADAMTS14 KLK7 NGFR BCAP29 LSG1 CRYBA4 VPS53 PRDM8 ATOSB GTPBP4 DPY19L2 CGN GTF3C6 BRWD3 ELF4 TMTC4 TSC1 CDSN NYAP1 SLC6A20 TRAF1 CNTRL SOD3 UBA6 DDX20 ARK2C PLEKHF2 RASGRP4 SPTBN1 IFI30 DAP CTTN NLE1 TMX1 RAB5IF SMCR8 FHIP2B LBH PLSCR4 BNIP3 JAGN1 L1CAM SLC25A45 TMEM183A AURKA ZBTB47 CCN5 C9orf78 ARHGAP30 PGRMC1 C3AR1 PEX11B ABCB9 HGSNAT IREB2 MSX2 CHCHD3 ASPH IP6K3 STYX ANKRD13B IMPA1 BOD1L1 TARS3 EIF5A2 RIC1 MAP3K7CL ZSCAN12 ALAS1 SFMBT1 CCDC170 NDST1 BEAN1 RTCA CRISPLD1 PIP4P2 RRP1B DICER1 DUSP19 RAD21 FGF11 CRB2 XIRP1 BMAL1 CXCR4 PCDHB7 DTX1 TMEM187 FN1 NMNAT2 CLIP1 IPO7 CRTAP C5 CD300LG SLC46A2 HPS3 RHOF CSE1L ACBD5 CARMIL3 APBA2 COL4A6 AIFM1 AADAT SMS CNOT6L ASPA PREP DBT ACBD4 BUB1 RRM2B DCAF15 ACSS1 BRWD1 TM6SF1 TRIM29 NAA50 ADAMTS17 CRYBG1 RUFY3 ABAT ELMOD3 VMAC ENDOU TLCD3B STK40 TMEM168 CYP17A1 C3orf18 TMEM50B DUSP4 AFF1 TMEM39B GCLM ERC1 ZSCAN16 C18orf63 PRKAA2 CSF1R EPHX2 SUPT20H TRIM9 IARS2 CLDN12 GMFB CD8B SZRD1 SH3D19 SLC60A1 OSBPL1A CUX1 METTL21A OSGEPL1 RAD51B F2R SIKE1 CARMIL1 NCAN DPY19L3 PHF2 LAX1 PRKAG1 LAMC1 SEC22A TMCC2 NME4 PTPN13 BTK NME7 SLC7A14 LY6G6C PPIC SMIM13 TSKU ANKRA2 MEIS3 TMEM143 RFC5 ATP2B4 SPATA2 HEATR5B TCAP NELL2 ETFDH EML5 HDAC7 BMPR1B ABRAXAS1 SRCAP ZFYVE26 WNK4 YPEL1 DPYSL5 NAV3 KIF1C ERGIC1 WIPF3 HNRNPK ALS2 DNAJC6 MDFIC ZNF346 COL4A5 FGD1 ATP6AP1 HMGA2 SNX18 HOXA13 TOM1L2 APBB3 TSPAN15 PALLD ZMIZ1 FBLN5 ERO1A CCL8 SCN11A DNAJC30 WDR11 PSORS1C2 OVOL1 CCSAP PPP1R16B KLF10 EOGT SMARCAD1 RXFP1 PLCB3 PYGO2 ULK2 KCTD18 ANKRD46 WNK3 TFEC RSPO3 PTGER2 AMOTL1 TAF7 CAMK2D SBNO1 TLL1 POLK SCEL CDCA8 DDN PDC IRS2 USP21 DENND5B CLIP4 SLC5A6 TMBIM1 SESTD1 GUCY2C PLXNA4 LRRN2 IYD FZD10 NUP85 DNAJC10 TGIF1 TUBAL3 SEMA4C ARL6IP6 COL1A2 DTX2 GABPB1 PANK3 ADCY9 COMMD2 SPARC NSRP1 RICTOR EDEM3 APPBP2 TNFSF13 IL17A MFSD8 TSLIG3A CNIH1 FRAT2 REEP5 PCLO TGM5 MTMR7 EYA2 GATA3 PARD6B ARHGEF33 MET TUBA1A HOOK1 WDFY3 E2F6 DAPP1 SAP30L UBR3 NEMP1 FASLG SLC4A4 CCDC112 PORCN BRD3 BCORL1 CCDC137 VASH2 GKN1 PIK3R2 TGM2 FCSK CPLX2
